Paper: PMC11811062 (part 3 of 3)
Gene lists read by software from the paper's tables and supplementary files (Rummagene). Names were converted to human gene symbols, whatever the organism studied; row order is not kept.

Column: 41467_2025_56024_MOESM4_ESM.xlsx-Supp_Data_1G-Genename
Genes (1400): AACS AAK1 AAMP AASS AATF ABCD2 ABCD3 ABCE1 ABCF1 ABCG2 ABI1 ACAA1 ACACA ACAD9 ACADM ACAT1 ACBD3 ACLY ACOT7 ACOT9 ACSL3 ACSL4 ACTA1 ACTG1 ACTN1 ACTN4 ADAR ADD1 ADD2 ADH5 ADK ADNP ADRM1 AEBP1 AGK AGL AGO2 AGPS AGRN AHCTF1 AHCY AHSA1 AIFM1 AIMP1 AIMP2 AKAP8 ALCAM ALDH18A1 ALDH2 ALDOA ALDOC ALYREF ANK3 ANO10 ANXA1 ANXA11 ANXA2 ANXA3 ANXA4 ANXA5 ANXA6 ANXA7 AP1B1 AP1G1 AP1G2 AP1M1 AP1M2 AP1S1 AP2A1 AP2A2 AP2B1 AP2M1 AP2S1 AP3B1 AP3D1 AP3M1 APEH APEX1 API5 APMAP APOE AQP1 ARCN1 ARF1 ARF4 ARF5 ARF6 ARFGEF1 ARL1 ARL3 ARL6IP5 ARL8B ARPC2 ARPC3 ARPC4 ARRB1 ARSA ASAH1 ASCC3 ASH2L ASNS ASPH ATG3 ATG4B ATP5MG ATP5MK ATP5PD ATP5PO ATP6V0A1 ATP6V1D ATXN10 B3GALT4 BABAM2 BAG3 BAG6 BANF1 BASP1 BAX BAZ1B BCAM BCAP31 BCAR1 BCAS2 BCAT1 BCAT2 BCCIP BID BIN1 BLMH BMS1 BOP1 BPNT1 BRD3 BRD4 BROX BTAF1 BTF3 BUB3 BUD31 BZW1 BZW2 C1QBP C6orf58 CAB39 CADM1 CALB1 CALD1 CALR CALU CAND1 CAP1 CAP2 CAPG CAPZB CARF CARM1 CASP3 CASP6 CAV1 CAVIN1 CAVIN2 CBR1 CBS CBX3 CBX5 CCAR1 CCAR2 CCDC6 CCN1 CCN6 CCNB1 CCT6A CD276 CD2AP CD44 CD59 CD63 CD81 CD9 CD99 CDC23 CDC37 CDC42 CDC5L CDC73 CDK1 CDK6 CDK9 CDS2 CDV3 CEBPZ CELF1 CENPV CERS2 CGNL1 CHD4 CHEK1 CHID1 CHMP5 CHTOP CIRBP CISD2 CKAP4 CKAP5 CLCN5 CLIC1 CLIC4 CLINT1 CLU CMC2 CNDP2 CNN1 CNN2 CNN3 CNOT1 CNOT7 CNPY2 COMT COPA COPB1 COPB2 COPE COPG1 COPG2 COPS4 COPS5 COPS6 COPS7A COPS7B COPS8 COPZ1 COTL1 CPNE1 CPNE3 CPSF1 CPSF2 CPSF3 CPSF6 CPSF7 CPT1A CPT1C CPVL CRKL CRTAP CRYAB CSDE1 CSE1L CSK CSN2 CSN3 CSNK2B CSPG4 CSRP1 CSRP2 CSTF2 CSTF3 CTBP1 CTBP2 CTH CTR9 CTSV CUL1 CUL2 CUL3 CUL4A CUL4B CUL5 CUTA CWC27 CYB5A CYB5B CYCS DAB2 DAD1 DAG1 DBNL DCN DCPH1 DCPS DCTN1 DCTN2 DCTN4 DCUN1D1 DCXR DDAH2 DDB1 DDOST DDX1 DDX17 DDX18 DDX21 DDX24 DDX27 DDX3X DDX3Y DDX42 DDX46 DDX47 DDX5 DDX50 DDX54 DDX56 DDX6 DECR1 DEK DERA DFFA DHCR7 DHX15 DHX16 DHX29 DHX30 DHX36 DHX38 DHX9 DIS3 DKC1 DLD DNM1L DNM2 DNMT1 DNPEP DPM1 DPP3 DPP7 DPPA4 DPY30 DRG1 DRG2 DSC2 DSG2 DUT EBP ECE1 ECH1 ECI1 ECI2 ECPAS EDC4 EDF1 EEA1 EEF1A1 EEF1B2 EEF1D EEF1G EEF2 EFHD1 EFL1 EFNB2 EGFR EHD1 EHD2 EHD3 EHD4 EIF1 EIF2A EIF3A EIF3B EIF3C EIF3D EIF3E EIF3F EIF3G EIF3H EIF3I EIF3J EIF3K EIF3L EIF3M ELAVL1 ELOB ELOC ELP1 ELP2 EMC1 EMC2 EMC3 EMD EMG1 ENAH ENSA EPCAM EPN1 EPPK1 EPS15 ERAP1 ERAP2 ERH ERO1A ERP29 ERP44 ESRP1 ESYT1 ESYT2 ETFA EWSR1 EXOC1 EXOC2 EXOC4 EYA3 F11R FABP5 FADS1 FADS2 FAF1 FAF2 FAM3C FARP1 FAS FASTKD4 FBLN1 FBLN2 FBN2 FBXO2 FDPS FEN1 FERMT3 FHL1 FHL2 FIS1 FKBP3 FKBP4 FKBP5 FKBP8 FKBP9 FLII FLNA FLNB FLNC FLOT1 FMR1 FN1 FNTA FRAS1 FREM2 FSCN1 FSTL1 FTO FUBP1 FUBP3 FUS FXR1 G3BP1 G3BP2 G6PD GAA GAK GALC GALE GANAB GAR1 GATD3 GBF1 GBP1 GCN1 GCSH GET4 GFM1 GFPT1 GFPT2 GGCT GGH GIGYF2 GINS3 GLDC GLOD4 GLRX3 GLYR1 GMDS GMPPA GNA11 GNA13 GNAI2 GNAI3 GNAQ GNAS GNL3 GNS GOSR1 GPC1 GPC3 GPC4 GPC6 GPD2 GPRC5A GPX7 GPX8 GRHL2 GRHPR GRSF1 GSDME GSK3B GSTK1 GSTM2 GSTM3 GSTO1 GSTP1 GSTT1 GTF2I GTPBP4 GYS1 H1-0 H1-10 H2AC25 H2AX H2AZ2 HACD3 HACL2 HADHA HADHB HAT1 HCFC1 HDAC1 HDAC2 HDGF HDHD2 HDHD5 HEBP1 HELLS HEXA HEXB HGS HK1 HK2 HM13 HMGA1 HMGA2 HMGB1 HMGB2 HMGB3 HMGN1 HMGN2 HMGN5 HMOX1 HMOX2 HNRNPC HNRNPD HNRNPF HNRNPK HNRNPL HNRNPM HNRNPR HNRNPU HPF1 HPRT1 HSBP1 HSD17B10 HSPA5 HSPA9 HSPB1 HSPB6 HTRA1 HUWE1 HYOU1 HYPK IDE IDH3A IDI1 IFRD1 IGF2R IGFBP3 IGFBP5 IKBIP IL3RA ILF2 ILF3 ILK INF2 INPPL1 INTS14 IPO11 IPO4 IPO5 IPO7 IPO8 IPO9 ISG15 ISOC1 IST1 ISYNA1 ITGAL ITM2C ITPRID2 IVNS1ABP IWS1 JAGN1 KANK2 KANK4 KAT7 KDM1A KDM3B KHSRP KIAA1217 KIF11 KIF1A KIF2A KIF2C KIF4A KIF5B KIFAP3 KLC1 KPNB1 KTN1 KYAT3 LACTB LAMA1 LAMA5 LAMB1 LAMB2 LAMC1 LAMP1 LAMP2 LARP1 LAS1L LASP1 LBR LCMT1 LDAH LDHA LDHB LEMD2 LEMD3 LETM1 LGMN LIMA1 LLPH LMAN1 LMAN2 LMCD1 LMF2 LMNA LMNB1 LMNB2 LMO7 LMOD1 LOXL2 LPP LRBA LRP1 LRP2 LSM2 LSM4 LSM5 LSM8 LSR LUC7L LUM LUZP1 LXN LYAR MACF1 MALT1 MANBA MANF MAP1A MAP1B MAP2 MAP4 MAP7 MAT2B MATN2 MATR3 MAVS MBD3 MBOAT7 MCCC2 MCM2 MCM3 MCM4 MCM5 MCM6 MCM7 MCMBP MCTS1 MDN1 MEAK7 MESD MEST MFAP2 MFGE8 MGST1 MGST3 MIA3 MIF MLEC MLH1 MMP14 MMP2 MMS19 MOGS MOV10 MPRIP MPZL1 MRC2 MRE11 MRS2 MRTO4 MSH2 MSH6 MSI2 MSMO1 MT-CO2 MT-CYB MTA1 MTA2 MTA3 MTAP MTCH1 MTCH2 MTDH MTPN MTUS2 MUC16 MVP MYADM MYEF2 MYG1 MYH10 MYH11 MYH14 MYH9 MYL1 MYL4 MYL6 MYL9 MYLK MYO1B MYO1C MYO1D MYO6 MYO9B MYOF NAA10 NAA15 NAA25 NAA50 NACA NACC1 NAGK NAMPT NASP NAT10 NCBP1 NCDN NCEH1 NCKAP1 NCLN NDC1 NDRG1 NELFB NELFE NEXN NHP2 NIBAN1 NID1 NID2 NIT1 NIT2 NME1 NME2 NMT1 NNMT NOB1 NOC2L NOC4L NOL10 NOL6 NOLC1 NOMO2 NONO NOP14 NOP16 NOP2 NOP56 NOP58 NOP9 NOSIP NPC2 NPLOC4 NPM1 NPM3 NPTN NQO1 NQO2 NRBP1 NRDC NSDHL NSF NSUN2 NT5C NTMT1 NUCB1 NUCB2 NUCKS1 NUDC NUDT21 NUDT5 NUMA1 NUP35 NUP37 NUP50 NUP54 NUP62 NUP85 NUP88 NUP93 NUP98 NUTF2 NXF1 NXN OAT OGA OGFR OGT OLA1 OPA1 ORC2 OSBP OTUB1 OXSR1 P3H1 P3H3 P4HA1 P4HA2 P4HB PA2G4 PABPC1 PABPC4 PABPN1 PAF1 PAFAH1B1 PAIP1 PAK1 PAK2 PALLD PALM2AKAP2 PALS1 PARD6B PARK7 PARP1 PARVA PAWR PBDC1 PBRM1 PBX1 PCBP1 PCBP2 PCCB PCNA PCNP PDCD11 PDCD4 PDCD5 PDCD6 PDIA3 PDIA4 PDIA5 PDIA6 PDS5A PDS5B PDXK PEA15 PEBP1 PEF1 PELO PELP1 PEPD PEX19 PFDN5 PGAM1 PGK1 PGM1 PGM2 PGM3 PGP PHB1 PHB2 PHGDH PIGS PIGU PIN4 PKN2 PKP2 PKP3 PLAT PLCB3 PLCG1 PLD3 PLEC PLIN2 PLIN3 PLOD1 PLOD2 PLOD3 PLRG1 PLTP PML PMM2 PODXL POGZ POLDIP3 POLG POLR2A POLR2B POLR2C POLR3B PON2 POTEJ PPIA PPIB PPIL1 PPIL4 PPM1B PPM1G PPME1 PPP1CA PPP1CB PPP1R12A PPP2R1A PPP4C PPP4R1 PPP4R2 PPP5C PPP6R3 PPT1 PPWD1 PRAF2 PRDX1 PRDX2 PRDX3 PRDX4 PRDX5 PRDX6 PREP PRKDC PRKRA PRMT1 PROM1 PRPF19 PRPF3 PRPF31 PRPS1 PRPS2 PRRC1 PRTG PSIP1 PSMD1 PSMD2 PSMD3 PSMD4 PSMD6 PSMD7 PSMD8 PSME1 PSME2 PSME3 PSME4 PSMF1 PSMG2 PSPC1 PTBP1 PTBP2 PTBP3 PTGES2 PTGIS PTGR1 PTH2 PTK7 PTMA PTMS PTN PTPA PTPRF PUF60 PUM3 PURA PUS7 PWP2 PXDN PYGB PYGL PYM1 QDPR RAB10 RAB13 RAB14 RAB18 RAB1A RAB1B RAB21 RAB2A RAB31 RAB34 RAB35 RAB3B RAB5A RAB5B RAB5C RAB6A RAB7A RAB8A RAB9A RAC1 RACK1 RAD21 RAD50 RAI14 RALA RALY RAN RAP1B RAP2B RAP2C RBBP4 RBBP6 RBM12 RBM14 RBM25 RBM26 RBM28 RBM3 RBM39 RBM4 RBM8A RBMX RBP2 RBPMS RCC1 RCC2 RCN1 RCN2 RCN3 RCOR1 RCOR2 RDH11 REEP5 RER1 RFC1 RFC2 RFC3 RFC4 RFC5 RGS11 RHEB RHOA RHOC RHOG RIC8A RIF1 RIOK2 RIPK1 RNPS1 RO60 ROCK1 RPAP3 RPF2 RPL14 RPN1 RPN2 RPP30 RRAS RRBP1 RRM1 RRP1 RRP12 RRP15 RRP1B RRS1 RSF1 RSU1 RTCB RTF1 RTN3 RTN4 S100A6 SACM1L SAE1 SAFB SALL2 SALL4 SAMM50 SAP18 SAR1A SARNP SART3 SCFD1 SCP2 SCPEP1 SCRN1 SCYL2 SDC2 SDHA SDHB SEC13 SEC63 SELENOH SEPTIN7 SEPTIN8 SEPTIN9 SERPINB2 SERPINE1 SERPINF1 SET SETD3 SF3A1 SF3A2 SF3A3 SF3B1 SF3B2 SF3B3 SF3B4 SF3B5 SF3B6 SFPQ SFRP1 SFRP2 SFXN1 SFXN3 SGPL1 SGTA SIN3A SKIC8 SKP1 SLC31A2 SLFN5 SLIT3 SLTM SMAD2 SMAD4 SMARCB1 SMC1A SMC2 SMC3 SMC4 SMU1 SMYD5 SND1 SNRPA SNRPD1 SNRPD2 SNRPD3 SNW1 SNX1 SNX18 SNX2 SNX4 SNX5 SNX6 SNX9 SORBS3 SPAG1 SPAG9 SPART SPCS1 SPCS2 SPCS3 SPON1 SPTBN1 SRC SREK1 SRP14 SRP19 SRP54 SRP68 SRP72 SRPK1 SRPRA SRPRB SRRM1 SRRM2 SRRT SRSF1 SRSF2 SRSF3 SRSF4 SRSF5 SRSF6 SRSF7 SRSF9 SSBP1 SSRP1 STAG2 STAT1 STAT3 STAU1 STIP1 STK26 STK3 STMN1 STOM STRAP STRBP STRN STT3A STT3B STX12 STX5 STX7 SULT1E1 SUMO1 SUMO2 SUN2 SUPT5H SUPT6H SURF4 SUSD2 SVIL SYK SYMPK SYNC TACC3 TAF15 TAMM41 TAPBP TBCA TBCB TBCD TBCE TBL2 TBL3 TCEA1 TDRP TEAD1 TECR TELO2 TENM4 TES TEX10 TFAM TFG TFPI2 TFRC TGM2 THOC2 THOP1 THY1 THYN1 TIA1 TIAL1 TIGAR TIMM23 TIMM44 TIMM50 TIMP1 TIMP3 TIPRL TJP2 TKFC TKT TLN1 TLN2 TMCC3 TMED2 TMED7 TMED9 TMOD3 TMTC3 TMX1 TMX3 TNPO1 TNPO3 TNS3 TOM1 TOMM22 TOMM34 TOMM40 TOP1 TOP2A TOP2B TPBG TPD52 TPD52L2 TPM1 TPM3 TPM4 TPP1 TPP2 TPR TPT1 TPX2 TRA2A TRA2B TRAP1 TRAPPC14 TRIM28 TRIM71 TRIP10 TRIP12 TRMT1 TSN TSNAX TSR1 TTC1 TTYH3 TUFM TWF1 TWF2 TXLNA TXNL1 TXNRD1 TYRP1 U2AF2 U2SURP UACA UAP1 UBA1 UBA3 UBA5 UBA6 UBAP2 UBE2I UBE2K UBE2N UBE2O UBE2S UBE2Z UBE3A UBE4B UBFD1 UBQLN2 UBR4 UBTF UBXN1 UBXN4 UBXN7 UCHL1 UCHL3 UCHL5 UFD1 UFL1 UGDH UMPS UPF1 UQCR10 UQCRC1 UQCRC2 USO1 USP9X UTP15 UTP20 UTP4 UTP6 VAC14 VAMP3 VAMP7 VAMP8 VAPA VAPB VASP VAT1 VAT1L VAV2 VBP1 VCAN VCL VDAC1 VDAC2 VDAC3 VMA21 VPS25 VPS29 VPS35 VPS4B VRK1 VRTN VSX2 VTA1 VWA1 WASF2 WASL WBP11 WDHD1 WDR1 WDR12 WDR18 WDR3 WDR36 WDR43 WDR77 WDR82 WLS XAB2 XPO5 XPO7 XPOT XRCC1 XRCC4 XRCC5 XRCC6 XRN2 YAP1 YIF1A YKT6 YLPM1 ZC3HC1 ZFR ZMPSTE24 ZMYM3 ZW10 ZYX

Column: 41467_2025_56024_MOESM5_ESM.xlsx-Supp_Data_2B-Unnamed_1
Genes (19): AHR ATF6 BACH2 EGR3 FOXD1 FOXD3 FOXQ1 GATA1 HMX1 MEF2A MEIS1 MYCN PAX2 PAX3 PPARG SRF STAT3 STAT5A XBP1

Column: 41467_2025_56024_MOESM5_ESM.xlsx-Supp_Data_2C-Term
Genes (57): ATF6 BACH1 BACH2 BPTF CEBPA CEBPB EN1 FOXD1 FOXF2 FOXI1 FOXL1 FOXO4 GATA1 GFI1 HMX1 HNF1A HNF4A HOXA3 HSF2 IKZF1 IRF2 JUN MECOM MEIS1 MYB MYOD1 MZF1 NF1 NFE2 NFE2L1 NFIL3 NR6A1 PATZ1 PAX2 PAX3 PAX4 PAX5 PAX6 PPARA PPARG REPIN1 RFX1 RREB1 SOAT1 SOX5 SOX9 SP1 SPZ1 SRF STAT1 STAT3 STAT5B TCF3 TP53 YY1 ZIC2 ZIC3
